Paper: PMC11568276
Source: Rummagene, which extracts columns of genes from supplementary tables. Genes are given as human symbols even where the study used another organism, and not in the table's order.

Column: 41419_2024_Article_7225.nxml-Table_2-Gene
Genes (10): SGPP1, RAD51, PGK1, FOXM1, CCND1, SPIN1, CCNB1, BRCA2, PCSK9, GAPDH
